Paper: PMC12190783
Gene lists read by software from the paper's tables and supplementary files (Rummagene). Names were converted to human gene symbols, whatever the organism studied; row order is not kept.

Column: cancers-17-02045.nxml-Table_1-AML
Genes (8): ANPEP, CD34, CD33, MPO, PTPRC, CD14, FCGR1A, KIT

Column: cancers-17-02045.nxml-Table_1-B-Cell_ALL
Genes (5): PTPRC, CD22, MME, CD19, CD34

Column: cancers-17-02045.nxml-Table_1-CLL
Genes (7): CD5, SPN, CD200, CD38, CD19, FCER2, MS4A1

Column: cancers-17-02045.nxml-Table_1-CML
Genes (5): PTPRC, CD14, CD34, ANPEP, CD33

Column: cancers-17-02045.nxml-Table_1-T-Cell_Lymphoma
Genes (5): CD2, CD4, CD5, CD8A, CD7
